Paper: PMC12453677
Gene lists read by software from the paper's tables and supplementary files (Rummagene). Names were converted to human gene symbols, whatever the organism studied; row order is not kept.

Column: v2.xml-Table_1-Unnamed_4
Genes (6): EIF2B3, PLK3, PTCH2, RPS8, TSHR, ZSWIM5
